Paper: PMC5927328 (part 3 of 5)
Gene lists read by software from the paper's tables and supplementary files (Rummagene). Names were converted to human gene symbols, whatever the organism studied; row order is not kept.

Column: NIHMS77085-supplement-Table_S2.xlsx-Table_S2A_Genes_H3K27ac_enh-Table_S2A_Nearest_genes_to_H3K27ac_dynamic_distal_elements_enhancers_Enhancer_cluster_relate_to_patterns_shown_in_Figure_1C
Caption: differentiation gain or loss clusters are associated with leukocyte differentiation, activation, metabolism, and phagocytosis (**Table S2**)
Genes (1783): TSKU, LCP1, TMEM119, WFDC2, CLVS1, ACTR3C, COL22A1, KLF9, LRRFIP2, CRLF3, GRAP2, BCL2, CELF4, ABHD12, ATXN3L, ZNF629, MTMR14, PLLP, GTF2IRD1, TMEM260, PROX2, ASAH2, EGFL6, FRRS1, RUNX2, PRDX6, CAPN8, FLRT2, BFSP2, ARHGEF10L, FEM1C, PRIM2, SERTAD2, RBM43, STMN2, PARD3B, SYK, NRP2, RAB31, CACNG5, PPP1R3A, SYT14, CLK4, ARHGEF2, SDHD, DAB2IP, RUFY3, SYNE1, CPM, SEC61B, EIF3H, HECTD4, UNC79, STOX2, ARHGEF16, ARHGAP20, KLHL40, ITSN2, SHB, ZCCHC4, THRB, GPR34, STAT4, PBX4, KIF16B, GALNT12, RBMS1, KDM4C, RSPO2, ECT2L, CYFIP1, ERMP1, CALN1, CD59, STMN4, B3GNT7, FIG4, PPM1D, TICAM2, MVB12B, ADO, CBY2, SCGN, FGF7, CSMD1, CEBPB, NRSN1, FBXO15, PPM1K, BTG1, TRIM37, LMO4, POP4, FGR, PRKCE, ABTB2, SPINT3, CTLA4, ANKRD49, SMPD2, PRL, DCAF12, MAST4, RIC3, TNFSF15, TRAK2, ZNF444, EPB41L2, RGS20, DENND2B, MRS2, ANKRD46, PIM3, UBR4, IFIT1B, GIMAP8, ASB1, CCT2, HEXA, GOLIM4, RFFL, ITPK1, CDK1, INTS9, PTPN20, NMUR1, DPF3, TMEM51, TBC1D2B, MRPL39, ACVR2A, ZNF594, TLR1, RBSN, MAT2A, SLC2A2, CHST11, SORBS3, CAND1, DTX2, ANXA3, DIPK2B, ATP8B2, CKB, BOC, TOB1, ILF3, GSE1, STMND1, ATG7, CDC42SE2, NEK6, CH25H, CYP19A1, RIC1, MMP7, CDC42BPB, ST20-MTHFS, LBR, IL10, TET2, PTTG1, PPP2R1A, TBC1D22A, ADORA2B, COLGALT1, SFMBT2, BLOC1S2, CYSTM1, GADD45G, MACROH2A1, HSPA9, PC, SRSF7, GPA33, FGGY, MMAA, NAA20, FAIM, XIAP, GPR141, RARRES1, RALB, TEX29, ASIP, HLA-A, ICOS, VAV3, RLIM, CD47, LAMB4, STX8, CACUL1, PRKCB, SGSM3, BCL11A, SPARC, KAT6B, GTF2I, FZD1, GCLC, IL16, CHD3, KCNA10, USP13, IRF5, SPATA21, SMAD2, CDC42EP3, HACD2, PIP4K2A, NDRG3, ZNF281, CLN8, PITX1, STAT1, TULP4, TYW2, ACO2, COPS2, LSM14A, AFF1, ENTPD1, SDCBP, COL9A1, CD6, CLEC18A, STX1B, EGLN3, MAST2, CLEC6A, TSC22D2, CHML, PLXNC1, GALK2, MAP2, TRAF5, STRN3, TP53BP2, SARAF, LILRB4, XRN1, PLPPR4, IRF2, MME, RUSC2, BPGM, KLHL6, CACNA1C, TOX3, ADM, MYPN, RPS27A, TLE3, RNF24, PREX1, VANGL2, PPARGC1B, TMEM214, TTYH3, ADARB1, LRRK1, NSMAF, ASAP2, DACT1, TARBP1, CHSY3, TRPA1, IGF2R, HSPBAP1, PTPRJ, SOX13, ST3GAL1, KCTD4, RHBDF2, PRRG4, ATP6V1G1, BAG3, NDUFAF6, DRC1, ANAPC4, TNPO1, SLC23A2, LIPA, TPCN2, SMC1A, NCEH1, ARMS2, KCTD12, ARFGAP2, TMPRSS5, LGALS3, SPP1, SRXN1, USP2, AK4, ZNF287, LRTM2, MAN1A1, KCNE1, SLC16A10, EPAS1, MATK, RAD51B, DACH1, PER3, NUMBL, AMFR, ADGRF3, DYRK4, KALRN, KY, MKI67, COL1A1, IL1RAP, LRRC3, DEPDC1B, PACS1, COL8A2, MAP3K9, MAP4K3, SCFD2, PEX26, MTHFD2, RPS6KA5, HHAT, ERRFI1, SH3RF3, DNAH14, STX19, SMAD7, COG6, ADAM17, RHOU, EXTL2, ALDH3A1, ATOH1, NEURL1, IMPG2, ANKFY1, IFIT2, ACOT4, GPAT2, STAB2, RMI2, OR2AT4, A2M, FRYL, EFR3A, MDH1, NUFIP1, ZCCHC2, NKAIN1, FAM241A, FXYD4, APCDD1, ID2, DSE, PHETA1, GPR137B, SMURF2, GRK3, H3-3A, SOX10, PPP2R5A, RELL1, DYNLRB1, MPC1, MLF1, SULT1C3, NARS2, MDGA1, ZC3H12C, CIITA, CDK5RAP2, CAMK1G, ECD, GARIN2, NABP1, DVL3, ARID3A, SYF2, KYNU, DOCK7, UGGT1, NPIPB4, DDX28, DTNA, HNRNPLL, MPG, PGGT1B, SLC44A3, ZCCHC14, WDFY1, PLAC9, OR10D3, FKBP15, TTC28, HNRNPC, NCOR2, HS6ST1, DAPL1, TRAPPC12, TOP1MT, CYB561, ADGRL1, AP1S3, PAPSS1, PISD, OR2K2, YPEL2, PLIN2, TPST1, SORT1, TXNRD1, PDCD1LG2, POLD4, IRF2BPL, MGME1, TNFSF10, AAK1, UGCG, PGAM1, DUSP16, USP30, ACVR1, ALDH3A2, TMEM164, ARL6IP6, RASSF8, HECTD1, ABCC1, EDN1, JDP2, OR13A1, CDK5R1, OSBP2, ANXA2, PLA2G2D, AHCTF1, SLC1A5, MRPL19, DDOST, FOXF1, PPIB, ZZZ3, IGFL3, ZNF621, CEBPZ, SNTB2, LPL, ANKS1A, SMPD1, CBR1, ACTN1, LAMA3, MACROH2A2, IFNAR1, THRA, CALU, SLC9A9, SMAD6, CYP2B6, RTN4RL2, HHIPL2, EVL, PLA2G7, MYO18A, ADAT2, NAP1L1, REEP3, KCNE2, DNAJC6, FYB1, NRXN3, SLCO3A1, SPINK4, MUSK, CDH26, CNTRL, PPP6R3, F11R, ARHGEF3, COQ2, NRP1, PLEKHF1, INHBA, KNSTRN, NRROS, MEF2A, OTULIN, USP32, IL38, CHIT1, PAPLN, NFIB, FAM3C, RUNX1, CDH17, ARHGAP24, PSMA2, DYNC1H1, MBL2, CD28, HRCT1, NEDD1, TIMM21, PLCL2, MON2, NR3C1, PTGER2, OXER1, CREB5, ZNF317, RTN4, SEC14L1, TAS2R60, BMF, SUSD6, MGA, WASL, NANOS1, MALSU1, WFS1, SMNDC1, COX10, HTR1D, SIPA1L2, SORCS1, BTAF1, ITPKB, DKK1, PTPRC, GLS, AQP4, FNBP1L, SUMF1, FN3KRP, ARID5B, VAX2, OAS3, STAM, TMEM158, COMMD1, GSX2, MFSD1, FLCN, ADGRG2, THEM6, MAFB, GNA14, SPATA13, LIPC, PXDC1, ARHGAP5, RPS6KA1, RNF144A, TNS1, SIGLEC15, MYO1E, SSR3, PPFIBP2, SLC60A2, WHRN, SERPINB1, SRRT, TMEM161B, TMEM17, ZBTB42, TNFAIP3, COLGALT2, CRIPT, SCAND1, EBF1, ESR1, DGKI, SF3B1, CMAS, STRIP2, RMDN3, TRIM8, HILPDA, CD34, SRD5A3, SETMAR, ADA2, JMY, BCL2A1, SERPINI1, SNTB1, FTHL17, PSEN2, ANAPC7, FMN1, UBE2G1, RCBTB2, SLCO2B1, LY75-CD302, N4BP2L2, MRAS, EPS8, TMEM215, PIGC, ATP9B, BMAL1, SPATA31E1, MACIR, APBB2, HMGB1, GASK1B, CEP70, CDKAL1, PLEKHM3, FANK1, NT5DC4, SLC28A3, PIBF1, TXNL1, VKORC1L1, FCMR, LUZP1, RGS1, BLVRA, TACC1, HAS2, DPYSL2, RICTOR, TRIB1, GOLPH3, ZNF474, UBR7, KPNA4, INSIG2, MAPKAP1, EYA2, DTX1, ROCK1, CREB3L2, THOC1, RAD52, ARHGAP26, ABTB1, PELI1, NDRG1, MTMR1, GNAQ, RASGRP1, ARID5A, DPP4, PMFBP1, TIMP3, COL6A3, UBE2E2, CBLB, STK24, OR1K1, CGNL1, ECI2, PHLDA2, LAX1, STAC3, DESI2, PHACTR2, ANKRD36C, FEM1B, TYW5, MOSPD1, BTBD1, CLEC19A, EOGT, AKAP6, FGD6, TCHH, CCDC6, SCAMP1, SMIM20, CHD9, DCTD, PCDH18, ZNF395, PDZRN4, CUL3, POU2AF1, SPAG9, RASEF, PTAFR, ZNF562, ITGB8, PIK3R3, MACC1, CLDN14, CAMSAP2, CFDP1, PCOLCE2, LSM6, SIDT2, PPM1B, POU5F1B, MAP9, FAT4, GALNS, DYRK2, ATP10B, DEFB115, LSM3, CYRIB, PPIH, RSBN1L, ASAP1, SLCO4A1, SLC43A1, UTRN, JAG1, DOCK2, MITF, SPTLC1, DNAAF10, PIM1, EPG5, SP9, CREB3L1, CAB39L, CHSY1, TBC1D3F, KLF7, KCNK13, TCF12, ILRUN, LXN, LIMD1, ACTRT1, NRCAM, SAR1A, HPGD, DUSP22, MAP3K5, FDX1, CHI3L1, NLK, BLMH, SIAH1, PTPMT1, TFRC, HPCAL1, SPTAN1, RAC1, ZNF684, ARID3B, CORO6, ERMARD, STK17A, LDHAL6B, TMEM156, CSNK1G3, TNS3, CREBRF, RTF2, FAM161A, MREG, ST8SIA1, PRTFDC1, DEMA1, CST7, TUBB2B, TXNDC2, HOPX, EFHC2, CUL1, ZNF124, IL12B, PDK4, RPUSD2, SH3PXD2A, TUBB4A, BZW1, SNAP23, RALGDS, CACNG2, GEM, B3GALNT1, HEG1, SHH, BCAR1, CDV3, SLC30A10, MGAT5, NEU3, SLC35H1, PPP3CC, ARL15, HMGA2, ATP5MC3, TRA2B, ERI1, RASGEF1B, DHDH, GJB6, CCDC169-SOHLH2, SLAMF6, GJA3, GNPTAB, RSL24D1, RAP1GDS1, STH, CD274, ELAVL4, MRPL44, RAD18, CDS1, NIPA2, IFNK, PRDM14, SLC7A8, ALG5, PRR5L, FBXL3, LAMP1, TEC, ZNF365, CUL2, CP, MYO10, PDCL, ATP6V0A1, NUAK1, TSGA10, TRUB1, RNF220, STUM, POT1, KLF14, SUCLA2, CD27, PPP2R3A, FAM120A, SPSB4, PLEKHB1, ANK1, ARHGEF7, RNASE9, PDP1, ZHX2, TBL1XR1, CRTC3, SLC14A2, AMBRA1, CD55, CXXC5, UBL3, DPH3, CBX4, PRCD, RAD54L, MTPN, FRMD4B, DAGLA, DHRS4L2, SESN1, PUDP, SEL1L, FAM20C, LDHD, BLTP3A, RGCC, MRAP2, SLC46A3, CYP1B1, COA5, TRAPPC10, COX5B, ETNK2, MYLIP, PALLD, CSNK1G1, DTHD1, TMEM252, SLC9A8, TSNARE1, JUN, CHST2, UBAP1, GPR55, CHM, ZFYVE28, CPNE5, HAAO, CFAP418, ATF1, TM4SF4, NMI, HOOK1, TM4SF1, NRBF2, FRMPD2, RAB11FIP4, RFPL2, COX4I2, CELSR1, IL6R, SULT1C4, RAB20, LZTS1, ACOT11, PDE4DIP, HJV, EMC2, CREBBP, ESD, ZFHX3, ZNF689, VRK2, MTMR2, B3GNT3, FAR2, RFTN1, SMIM2, DIPK2A, DUSP10, XAGE3, DNAJC15, QTMAN, SLC10A7, TUT7, SFPQ, ITGA11, RET, ITGB6, CADM1, PRRC2C, PRKAG3, SIM1, CD109, TMTC3, ZFAND5, ARHGAP18, ERCC4, ADCY3, TBC1D31, HLX, ZFAT, TSPAN5, PCED1B, DENND4C, RFC3, YBEY, ZNF648, MYDGF, SMC6, RABEP1, MYOM3, USP4, PICALM, KIF13B, NRIP1, PPP1CC, MAML3, NDUFA9, FBXL22, ITK, FOLR2, UBE2E1, IHH, OSBPL9, RNF130, MBIP, PSD4, RPLP1, TKTL2, TMSB10, GM2A, GSTT1, MAP1LC3B2, GORAB, TRMT5, ATP9A, RNF19A, GRID1, GATAD2B, MIMS1, OR4D9, BBS2, RNF39, SLC18A1, C16orf54, MLLT6, PLCL1, ACP2, OPTC, STARD4, GALM, TBX21, PDE8A, LAMC2, DAB2, HSD3B7, KCTD7, PHYHD1, SAMD4A, TRPM1, SLC15A5, IYD, SMIM24, SCN8A, CLMP, CPEB4, ZBTB20, OCSTAMP, FAM234B, DSEL, DROSHA, PLEKHO1, XYLT1, TMEM114, NEUROD1, NPC1, CNKSR3, CCND1, MAFA, EMC1, CHAD, HTRA3, KCNMA1, KLHL25, SMIM15, KATNIP, ANO5, CAMP, DBI, HMG20B, AHCYL1, UBE2D2, ST3GAL6, PLGRKT, WASHC2C, PITPNB, TPRG1, OTUD7B, CIRSR, GNRH1, MEPE, PARP12, EPB41L1, CD5, AMPD3, ACTL7B, SLC44A2, SULT1C2, KMT2E, CABIN1, GDNF, PSD3, CRB2, NVL, SRGAP1, MICAL1, CEP85L, SUSD1, SLC44A1, PIGL, TMEM160, COL11A2, MSTN, TFCP2L1, UPP2, DNAH7, TMEM39A, NFX1, ZC3H12D, KLF10, BCL6, CTNNB1, UFSP2, YKT6, PEX14, GPC4, FABP4, TSLIG3B, NFE2L2, RND3, PVRIG, LRMDA, PARP8, EXT2, DHX8, AMZ2, MTUS1, AK5, LRP12, ADAMDEC1, TNFAIP8, UMODL1, PAPOLG, SLC6A16, INTS1, PMS1, OSGIN2, ANO6, RTCB, RPS6KA2, MACF1, CSTB, PIAS1, B4GALNT3, SNAPC3, KPNB1, LGMN, PRDM1, TES, FANCA, MAPKAPK5, PAQR5, NLRC5, PATL2, SMC3, GALNT2, LYPLAL1, ARRDC4, CTDSP2, FABP6, MCM3, PRKCQ, ERC1, PLB1, ABHD5, LRRC32, XPR1, FARS2, STX4, ATP1B1, IER3IP1, RFWD3, SIX3, TGM2, NCAPH, SLITRK4, SLC1A4, BCLAF1, PTPN1, ANTXR1, SGSH, CNIH3, ANG, USP7, TRHDE, DDX10, PDK1, TSC22D1, RMDN2, CPPED1, LRCH3, RREB1, TMEM209, XRCC5, SNX2, NPAS2, CSF1, LASP1, SCIN, ABL2, BEAN1, HTR2A, JKAMP, SPOCD1, GLI3, UBLCP1, SDHC, ZNF672, ZNF496, CD300LF, PCARE, PLEKHH2, NDUFB3, CDKN2A, TAS2R41, GPR150, SACS, LIMK1, IVNS1ABP, BAZ2B, PARD3, LHX2, PRKCH, MAP3K20, MCTP2, SIRPA, LRATD2, DDX11, PCMTD1, VWA8, TMEM63B, TIAM1, KRTAP19-8, CD52, MYOZ2, PPM1H, ACOT6, KCTD18, STMN1, NFATC3, F3, TDRD3, NFIL3, FBXW4, OXNAD1, MINPP1, DCLK3, WDFY4, ST7, MR1, ELF5, CHN2, TCTN2, DUSP29, FBXW11, XPNPEP1, COG4, ARL8B, LYRM1, SAMSN1, KRT79, RPA3, SPRED2, KCNA3, SUPT7L, EHF, ATG16L2, STARD3NL, RRBP1, SLC4A11, KIF1B, ST8SIA6, FOXN3, ARPP19, ZNF618, MMD, ATG5, DENND5B, MMS19, ATP5PO, DAD1, CLDN23, TRIM46, POMP, TNIK, MAFK, PHLDA1, SEC23IP, NSMCE1, SRCIN1, KCNJ2, EIF4E3, FABP5, WDFY3, SORL1, ARAP2, FNIP2, BMP2K, RIPK2, TRMT9B, SLC31A2, MAP7, AHRR, SMC5, SH3RF2, TRMT1L, ANXA4, LYRM4, ARID1B, CIAO2A, TBC1D1, ARHGAP22, PCDH17, USP12, ZNF407, DLAT, PODN, NDUFB6, SAMTOR, TDRD10, AK9, GRAMD1B, ADIRF, NAF1, NCOA3, MMP20, RAB5B, CYP27A1, ATP2C1, FOXK2, KIAA0513, SLC8A1, PPP2R5E, AFAP1L1, PCDH1, LIMA1, BCL2L1, RGS3, CCNA1, ZCCHC9, ANGPT1, IL6ST, RASAL2, MAF, PSTK, STON2, TMEM266, GUCY2F, NOS1AP, JARID2, SCN11A, RTN1, TXN, GBE1, SRPX2, CBX7, BUB3, SSPN, CHKA, FILIP1L, ZNF398, HPS4, PARD6B, CPQ, PDCD4, SLC7A5, MPV17L, REL, SLCO4C1, RASGRP3, ATP6V1H, ARMH3, SELPLG, ZNG1E, LY9, HPF1, RALBP1, HDAC8, ATP6V1C1, CNOT6L, LPIN1, TPPP, AOAH, RPTOR, B3GNT2, USP24, ZHX1, ST18, EPS8L3, ETS2, CD164, ATF7IP, UPP1, MED15, EEF1G, BAALC, LIMS1, CCNL1, PAX8, LRRCC1, STIP1, MCEE, TMEM72, NEDD4L, SGF29, DUSP6, ZNF280B, SHISA2, NUB1, ZNF703, CLIP3, WAPL, MFSD12, GPR157, GSN, SLAMF9, MYLK4, RANBP10, DAP, TCF7L2, ENPP6, ECRG4, HES6, FBLIM1, ATF3, CLIC4, DOP1B, H2BC13, TMCC3, ATAD2B, CAMKMT, ANXA11, ACAD9, NNAT, PPP1R37, COA6, ZDHHC19, FGL2, GTF2F1, PROK2, SSTR4, HIVEP2, PTTG2, TCF4, LARP1, NMT2, SLC1A7, FLT1, CCRL2, B2M, NAV2, MEOX2, RDX, BTBD9, CDYL, RTN4R, TMEM63A, CCL22, FOSL2, H4C8, EMP1, MTG1, ZDHHC8, RUFY4, HERPUD2, APOBEC4, GRIN1, SQOR, TNFSF14, PHYKPL, GOLGA8B, ATP6V1A, OCA2, LRRC8B, PARP6, CHST15, KIF21A, SEMA7A, YPEL4, NME1, UBB, ROBO4, SLC49A4, PNPO, MXRA5, LYSET, ERV3-1, PPEF2, TAS2R39, PLEKHG3, SYT17, MRPL40, PI4K2A, HTR2B, ADCY10, CITED2, PPP1R21, ARHGAP17, RAP2A, FMO4, GPC5, SOAT1, ACTR1B, SLN, TAB2, DIRAS2, RPS6KC1, PPARD, MTIF2, IQGAP3, DST, SNX14, NPIPB5, SLC1A3, DRD5, DDI2, INSM1, RAI14, TOP1, FTCDNL1, KCNJ1, FN1, SLC39A11, FAR1, AICDA, FERMT3, LYPD1, ETS1, PLXDC2, NSUN7, MMP3, ATRAID, OSBPL8, TLE1, ARHGEF28, SLA, APLF, TRIM35, MSR1, RIN3, RETREG1, RAB14, CARF, SLC29A3, CLEC3B, ZNF706, PHOX2A, CNTNAP5, CHGA, DPYS, SYNGR1, OR6J1, ACER2, PITPNM3, ARHGAP10, ALDH8A1, PTGR3, PPP1R15B, BRMS1L, CA4, VMAC, IRF4, MATN1, GFRA2, FMNL2, SPSB1, ARIH1, TIMP4, DTX4, HK2, PYGO1, SMLR1, RPS10, SEMA4G, ST3GAL5, PLEKHF2, DAG1, HS3ST2, IRF8, XDH, TMEM243, DPM2, DUSP5, PHLDA3, C10orf105, WDR26, NGLY1, ARHGEF11, HUWE1, APLP2, TANK, KPNA2, AIMP1, CHST3, ZNF462, GPR21, RFX2, SMAD3, PCNX1, NR5A2, MYO5C, TSPAN33, GINS1, BAIAP2, SGK1, RPA4, TMEM144, LAMA1, NUPR1, TMEM181, KCNF1, ZFP36L2, CCSER2, DDB1, LYSMD4, DNASE2B, CABLES1, MPND, NLRP7, SH2D4A, EML6, PIK3CG, PTPRA, CAMK2D, HIGD1C, VEGFA, PFN4, SIPA1L1, CCNYL1, SLC31A1, GALNT7, NHLH1, MGLL, MLNR, SH3BP5, GINS3, SLC16A1, THNSL1, SMIM29, TWIST1, NBPF9, ZFYVE16, GAS7, SLC30A5, GUCY1A1, ITGB5, TMC6, ACO1, SLC39A9, MEOX1, RPRD2, COBL, SF3B5, SLC38A4, GEMIN6, PROM2, PIKFYVE, TOM1L2, PANK3, FBH1, RHO, SUGCT, NIPAL2, PHGDH, BCL2L11, TEX35, ZBTB21, WDR43, CRABP2, PTPN13, UTP25, MAML2, VNN1, GADD45A, SPIDR, ANKK1, SLC9A1, GPATCH2L, SNX32, NPAS3, UTP23, CAPN13, ZNF385D, EFHD2, UBC, NENF, NOCT, RAD51AP1, AQP6, DOK1, GPR156, TMEM65, TRAK1, ST14, LPP, ELOVL5, SOD2, NR4A3, CCNQ, PRPF18, FBXW5, BPI, CD83, ALAS1, TBC1D7, ELOVL6, DAPK2, TSPYL5, S100PBP, SPRY2, EML4, PLEKHA2, ENPP2, TMEM218, EPHB2, ALPK1, MYO1D, C9orf72, GTF3C6, ZMYND8, B4GALT5, GOLGA6A, WASF2, FMNL3, TSPAN15, AUTS2, RCVRN, RNF32, ZBTB12, SLIT2, VAC14, GNAT3, KCNMB2, MAFF, PPIAL4A, C1orf198, RRAS2, CLXN, RCAN1, TGIF1, COL8A1, AK8, BCAR3, HGD, TEX14, COPS8, AGPAT4, GREM1, GSDMC, LDLRAD4, SPECC1, NRN1, NKAIN3, PLCB4, KLF6, TRAF3IP3, ZNF366, SLC25A48, LYZL2, CPEB2, MIX23, COP1, DOCK4, ALDH1A2, INSC, PLXNA1, DAPK1, IBTK, ABCB10, GNB5, SRPK1, EDEM3, LOC400499, ZNF451, PLPP3, MARK3, GFOD1, AFTPH, DMRT1, INPP4A, XKR3, PARP11, ZBTB24, ACSM4, CCDC88A, KCNAB2, NHS, CDKN2AIP, RSRC1, PLEKHM2, LPAR1, HMGN5, THSD7B, RASL11B, RSU1, PKD2, ADGRF1, FAM110B, MIOS, LGALSL, NDUFAF5, FZD5, MEX3C, SFT2D1, WFDC10A, SLC11A2, QKI, SIX1, RYK, EIF4G3, PACRG, USP54, ZBTB38, GNGT2, MTMR4, SMARCAL1, CD40, KCNIP2, ADTRP, KLHL38, PIGR, ROCK2, NDUFA10, FBXO32

Column: NIHMS77085-supplement-Table_S2.xlsx-Table_S2A_Genes_H3K27ac_enh-Unnamed_1
Caption: differentiation gain or loss clusters are associated with leukocyte differentiation, activation, metabolism, and phagocytosis (**Table S2**)
Genes (1468): ANKRD12, GNS, XCL2, SFMBT2, RAB31, KIFC3, TMEM72, LAMP5, SPHK1, RHBDF2, SLC39A8, TMEM131, SPATA31E1, THBS1, EIF3M, MED14, SERPINI2, LAD1, CREB1, ICAM2, APOL3, HES1, ZBTB10, IER3, FOXD4L1, MAP7, NRDE2, DGLUCY, MAMLD1, GRAMD1A, PRLR, PAPOLG, MGLL, PDE4DIP, PHLDA1, ARNT2, COL8A1, DDX52, MAML2, TBL1X, ZBTB38, MTMR2, BAG6, LY75-CD302, TIMP4, TRPS1, RASGEF1B, LRP1B, CRYBA1, ISYNA1, EPAS1, CD80, TRPA1, SLC45A1, SARDH, SERPINA1, PTPN18, CCR7, AKT3, MID1IP1, GRIP1, GPR132, ATP23, USE1, SLC51A, NBPF8, LRRC17, C22orf23, SDK2, EDN2, ZNF532, RHOQ, NFATC2, EIF4EBP2, SNX9, ACVR2A, COXFA4L3, SUSD2, TIAM1, MPZL1, MRPS10, ITGB4, ENPP5, PELI1, CSTA, CNDP2, GPA33, CXCL8, SUSD1, FAM8A1, RTL3, MOB3C, SH3PXD2B, PAG1, BCL11A, CDYL, LAMP3, VDR, CYB5R2, PRDM2, SOCS3, PITPNC1, PREX1, LCP1, SLF1, ATP6V1B2, RBM3, CSTB, SINHCAF, MLF1, SOCS1, CCND1, SLC38A9, PPP1R15B, STON2, SOS1, ELMO2, REV3L, ZEB2, SYNM, FRMD7, CDC42EP1, NUS1, INSIG1, HTR2B, FRG1, XIRP1, CARD18, CYP19A1, UBASH3A, GLIS1, IL1B, ACTR8, SPRY4, UST, INHBA, DUSP10, FKBP5, CLIC4, QTMAN, SSPN, TENT4A, MSC, KCNQ3, RCOR1, MAOA, EZH2, FIGNL1, PTPN1, PROZ, MATN1, TBATA, KREMEN1, RMP64, CDYL2, EHF, DSCAML1, ATP6V1G1, IL6, AQP2, CMTM6, ABCC3, STT3B, CNGB1, TRMT61A, DHX40, EPC2, SPATA3, CUX1, RPS20, SLCO4A1, RNF144B, STEAP2, ERI1, ZC3H18, FMNL3, FGF7, PAX5, ETS2, CXCL1, ADA, BHLHE40, AKT1S1, ADAMDEC1, DPYSL2, FEZ1, PVR, FBXO7, TMEM65, TSLIG3B, SERPINA6, CD209, CTNNB1, IL10, FCHSD2, LILRB2, NDUFS4, ARL2BP, ITPRIPL2, NUCB2, CAMTA1, HIVEP1, GTPBP4, HIC1, TIRAP, FBXO11, ATP6V1H, KTN1, COBLL1, USP7, LRP1, MCTP2, LIF, MAF, FGGY, MAPKAPK2, PLGRKT, SLAIN2, VPS18, TMOD2, NR3C1, NUP98, ALDH3A1, ARRDC3, CBX4, CDK3, AHR, CADM1, TRANK1, SSH1, ILRUN, MYO1A, IDO1, SLC25A13, NPR3, FLVCR2, PLPP3, THUMPD3, DMRT1, EIF6, LIMK2, TNIK, COX10, EAF2, ATG16L2, PMAIP1, PTGER2, RBBP6, COLGALT2, C2CD4B, FGF12, MAPKBP1, ARHGEF16, ATXN7, IQGAP2, CD55, CEP135, WTAP, ST3GAL2, TPD52, CRADD, ANO5, RPS6KA1, ZFAND3, ST8SIA4, GIMAP8, MTF1, SLC25A37, PALLD, DDIT4, RHOU, P2RY2, PDGFA, SMPDL3A, CHST15, CRYAA, PXYLP1, PRL, ATP1B1, ARHGAP27, NOTCH2, PPP1R17, AHRR, FAP, NRG2, ROPN1L, TNIP3, EIF3A, UGCG, SLAMF1, SEC62, ADAM28, MARK3, TBC1D13, FOXI1, RRP1, RFC3, PEAK1, DAP, GOPC, SEMA4D, TTC39A, SLC1A2, ELL3, TUBB2B, NCR2, HDAC4, TCF7L2, CPM, CCR6, ENC1, FNDC3B, STEAP1B, N4BP1, CACNB2, SCG2, GLIS3, HS1BP3, CHEK2, PDGFB, RASGRF2, RIPK4, ARTN, KCNE4, PF4V1, SERPIND1, RDX, OR4B1, BCL2L11, NOS2, ENPP2, TBL1XR1, PISD, AFAP1, DMXL2, CCRL2, KMO, SLC25A45, ACOD1, JAZF1, PLA1A, IL2RA, PDPN, TBXAS1, METTL2A, OCSTAMP, MEP1A, ATP10B, TXNDC8, LRRC8B, BCL2L1, TRIB1, FAM124B, EIF1B, HS3ST3A1, ATP2C1, NFKBIA, TNFSF8, TNFRSF9, SRC, DVL3, ALOX15B, LRRC32, SMAD7, HNRNPC, LNX1, EYA4, SEMA3C, ARHGAP26, MAP3K8, TBC1D3F, POMZP3, ZNF326, ZNRF2, CPAP, APH1B, PLCB4, RAPGEF2, LY6E, KCNJ2, CYB5R3, STXBP5, NYAP2, ABCC1, JPH3, PARP15, ACHE, TMEM229B, UCHL5, NEDD1, OR10D3, CCNI, CAPSL, OAT, HYCC1, HK2, ATAD1, USF3, OTUD1, CCDC134, PEBP4, OPRM1, WDR5, PPFIA2, KLF4, HIVEP2, OSGIN2, ARL14, CSRP1, TMEM196, CXCR4, NPAS2, GPR31, ZDHHC18, BANP, NOAZFP, HIF1A, FFAR2, ALOX12B, ADTRP, GPR39, EPB41L3, CPEB4, OGFRL1, ABCB5, HMG20A, KLHL12, IL7R, SUSD6, CD38, ENTPD4, SLC9A8, STOML1, LILRB4, SIPA1L3, TMEM237, NABP1, PRRC2C, RNASEH2B, CWC27, ARSB, SERPINB6, INSM1, AGXT2, BCL2A1, RBM17, GFRA2, ANGPT1, JMJD1C, FAM174B, SLC16A10, PNO1, GALNT1, SAMSN1, MESD, EHD4, RIC1, INCENP, ADAP2, SEMA4B, ZNF311, PKP1, DNAJC5B, HS6ST1, PLAC8, MAP3K20, CUL4A, NDE1, CITED2, NOCT, NBPF15, NBPF9, NSUN7, TMEM235, PI4K2B, CDK14, NINJ2, RUSC1, TMEM168, TBC1D9, SFR1, IRAK2, CCDC124, JUN, SERP1, SH3GL1, IDO2, CD58, NIFK, ANO6, PPP2CA, EIF3H, APP, GPR12, ALPP, PTTG2, ENPP6, MET, SMARCE1, RAMP1, PFKFB3, RAI14, SPDYA, SH3KBP1, ZNF24, TTC32, LYZL2, AK4, ZNF843, PTPRC, DOCK2, EXTL2, IL12B, ABTB1, IL20, ADI1, ISG15, BPI, CD5, KITLG, DNAJC5, MDGA1, XPNPEP1, LY9, HEPHL1, KLF9, CHST2, LILRB1, PLGLB2, RNF213, ZZEF1, MELK, HHLA2, PTGIR, EHD2, LPP, PCNX1, TEC, MACF1, ITGB8, MICAL2, MRPL39, TMPRSS7, ZCCHC2, SMAD4, FOSL2, CCNT2, CLEC6A, CA4, XRCC1, PLAT, MACC1, AEBP2, FOXD4, COMMD7, SEMA6B, METTL13, GRIK4, BCL2, IRAK3, PTPA, LPAR1, TRAF3, PIKFYVE, KLF10, AZIN1, POM121, ITGAV, CLDN34, TM9SF4, RAB11A, COX4I1, KLF7, NR5A2, TNFAIP6, LHFPL2, RELT, MLF2, CAB39, NCK2, P2RX4, NR4A2, HUWE1, MYO1B, ASXL1, MED15, PSMB7, GAPVD1, DCSTAMP, SRFBP1, NID1, PRKCQ, BASP1, VPS13B, DHRS12, CDC42SE2, NIT2, SCIN, DIPK2B, ECI2, NMNAT2, ENTPD7, TSPAN14, DYNLRB2, LDLRAD3, TMEM50A, TNFSF10, C1QTNF7, GPD2, CD83, GCOM1, MDFIC, WNK1, CD276, CPPED1, AFF3, CCL5, TAB3, C2CD4A, CCL3, RABGEF1, MED13L, ADPRH, PIGC, IKZF1, TMC1, CSNK2A1, RANBP9, HDAC9, RCSD1, ECHDC3, GHRHR, DPYD, ERC2, GSDME, DNAJC6, CHRNA9, KCNA3, BBC3, PDHX, RNF223, DTX2, CLCF1, PLD1, SLC7A5, CDKAL1, HEY1, CYP1B1, CYRIA, IFNE, TBC1D4, CTSC, ZSWIM4, C19orf12, SCG3, TK1, DUSP22, CLASP2, MARCKS, BFSP1, CA2, IRS2, TESK1, NOTCH1, AGK, SH2D4A, NUBP1, NRP1, EDEM1, RICTOR, KL, HRH2, TAF2, PSMA6, ANKRD1, SLCO3A1, EDN1, IL6ST, CYRIB, CCN4, TBC1D3B, TNFRSF8, ADAMTS10, TSFM, RALGAPA2, SLC16A1, ADCY10, RYBP, CD99L2, LRIG2, IL1RN, TLK1, OTOF, FNIP2, MYO10, PTMA, RELB, IL13RA1, PCGF5, ART4, TES, GBE1, CASP12, TMEM51, UNC5C, NPFFR1, MAPKAP1, EIF5, ABCA1, PTGDR, DLL1, KSR1, SLC12A7, NAB1, IVNS1ABP, VWA8, RAB35, SEC61B, RASSF6, POU1F1, DUSP1, FTH1, NAT10, IGFBP6, GINS4, HAS1, NCF4, UTS2B, ESM1, IL36G, TMED10, VEGFA, FGFBP1, FAM3D, NTMT1, NINJ1, CELA2A, STAT1, CCL3L1, NCOR2, SVIL, SPECC1, PPA2, CD200, PARP11, ELF4, ACSL1, ANKRD33, RALGAPB, TESPA1, CLIP2, ASH1L, ALPK2, CPA6, DAPP1, FBXL14, CXCL13, FZD1, BACH1, POU2F2, SLC6A7, OAS2, ZNRF1, SERPINB2, CPQ, TMCC2, REG4, LILRA5, ATF7IP, RAD54L, ABCA13, MAP10, MAP3K5, NKIRAS2, ADGRV1, MREG, MON2, OXNAD1, EMC4, APOBEC3H, ST3GAL5, HSPBAP1, STK17A, RNF169, PRTFDC1, SORCS1, DMAC1, NT5E, IRF1, RFX3, SETD4, CUL1, SORBS3, TRAPPC9, HNRNPD, ADGRE1, FOXN2, SPIN3, ZP3, COMMD10, PSD4, CHAC1, ADARB1, PLXND1, GAL3ST2, TBC1D5, COL17A1, IL37, LRRN3, PICALM, SAMTOR, TNFAIP8, CEBPB, YRDC, PTPN2, PSD3, GSK3B, MAP1LC3A, AKR1E2, POPDC2, GUCY2F, EFHC2, RHBDD2, DLL4, EPS15, FDX1, H3-3A, VPS8, TAB2, TXNL1, FAT2, PAX3, NOC3L, B4GALT1, TBC1D30, EPHX3, TNFSF9, RAB18, TAFA3, SCAMP1, FAM53B, MYCL, MAP3K13, BLM, DMAP1, RHOH, ATP6V1E2, NFIA, ULK2, GPR55, SOX4, MAP4K4, SERPINB9, PLGLB1, EIF1, PDSS1, CSF2, SLC41A2, PNRC1, PLTP, LHX9, BMP10, PPP2R1B, PHKB, PF4, SNX29, CLINT1, EHD1, ADGRA1, PNPLA1, LITAF, SMS, TXN2, STEAP3, PRDM5, CDC50B, GM2A, MRTFA, SMAP1, CMIP, DUSP2, SLC44A1, UGP2, ARRDC2, SLAMF7, AKAP13, RPAP3, DYM, MSN, PCBP1, KDM2B, RER1, NFE2L3, HOMER1, VIM, MBD2, DYRK1A, SLC16A6, PURB, IGFN1, VCPKMT, ADGRA2, CDKN2B, TIGAR, TSPYL5, STC2, SERPINE1, PRPF39, NEK6, TRAFD1, CA12, DLD, IL17C, RUNX3, RAD18, TMEM217, CSTF3, FH, ZBED5, TMEM185B, SDC4, TM9SF3, RPN2, BCAT1, AK8, HIPK2, RASSF5, TNFSF15, SEMA4A, KCNMB2, TRAF2, MAP3K1, ITGB6, LVRN, TMEM68, MAFB, GADD45A, HIVEP3, CAMK1G, MYO18B, VRK2, DSE, RNLS, C17orf67, MAP7D1, RBPJ, RCOR2, CXCL6, SACM1L, ASAP1, TXLNB, REST, BATF, TMEM132C, RIGI, EXOC3L4, A4GALT, ABCA6, ETV3, BCL2L14, COP1, POLA2, GLS, IL24, PID1, DNAJB6, NMNAT3, GNA12, TMEM44, VEGFC, RAD51B, ZDHHC14, IL7, TXN, PYGL, ELFN1, KLF2, NFE2L2, TNFAIP2, PLAUR, BLID, FABP5, STAT5A, CXCL3, IL31RA, TSPAN33, MPV17L, RAP1B, CLIC5, SLN, FOXO3, PTGS1, LIPM, MAPK8, LAMA3, PHLPP1, ITGB1BP1, PRKCH, DLGAP5, ADO, NR4A3, NXT2, ACOX3, PTCD2, DMD, TOM1, RGCC, FAM170A, ZC3HC1, MCOLN2, NTRK3, GPR157, ELL2, FKTN, GPX3, FBXL3, MGAT3, NIBAN1, TNFAIP3, MEOX1, UBE2E1, ACSL4, UBL3, COQ2, CDCP1, RFPL2, SLC26A9, ACSL5, GPR68, YPEL2, CCL2, PHOX2A, BET1, ZFP36L1, ACVR1, ECRG4, STX8, TNFRSF18, H3-5, CD274, RETREG1, CSK, MCHR1, ZC3H12A, SUPT3H, ACAA1, PDE7A, TOP2B, KAT7, KCTD4, CLIC6, STEAP1, BCOR, SBNO2, H6PD, ID2, PDCD1LG2, TRUB1, HMGA2, PLA2G4B, KLLN, RNGTT, ITPRIP, DRD5, STARD4, PPP1CB, STAT4, HIKESHI, PLEKHM3, GPR107, TECPR2, SPATS2L, CREBBP, DUSP4, STARD13, ANXA1, BLVRA, ZMYND8, FAM13A, MYOZ2, RPS6KC1, ARHGEF10L, FPGS, TRMT5, CTIF, PSTPIP2, RMND1, SUCLA2, TBC1D16, MRPS6, VAC14, IL4R, TRIB2, ARHGAP15, GREM1, PTPRJ, CEP295, DOCK4, MRPS24, ETF1, CSNK1A1, SIK3, PLXNA1, PLA2G4C, PAK2, OXTR, KYNU, CXCL2, FOXP1, CPEB3, FNBP1, CSNK1E, TMEM212, GPR137B, CHCHD3, SLA, SIRPA, CXCL5, SERPINE3, SBF2, SMNDC1, STIM2, RAB39A, WNT5A, ELOVL7, PSMG1, PLCB3, JDP2, CCL24, CALD1, NEDD4, HLX, ELOA, RMI2, PHACTR2, KCTD19, CRIM1, FEM1C, MUSK, FAH, IFT57, TLCD3A, PPM1H, RGS9, PLEKHG1, MT1B, XCR1, CCL8, SIPA1L1, ARHGAP32, PRDM8, HS3ST3B1, TGIF1, HEG1, TMEM164, DNAJC3, RAB29, TLE3, RNF144A, GAK, DRAM1, CD47, CDC42EP3, LPCAT1, TRMT9B, HSD11B1, EDEM3, FOXN3, PDE3A, SP4, PBX4, CCL4, ADM, PNPLA8, BRCA2, RIN2, DNAJB12, AIM2, PIM2, MAPK1, TFRC, TMEM123, LRIG1, TNFRSF6B, TSPYL1, IMP4, CSRNP1, PNMA1, P2RY10, FPR2, AK2, LAMC2, ATP13A3, RNF19B, HACE1, B4GALNT4, RIPOR2, NPTN, ICOSLG, REL, LILRA1, SIGLEC8, CAMTA2, AMIGO2, MAP1LC3B2, SNAI1, SIGLEC10, STK3, HSPA13, NEDD4L, PROK2, MTHFD2L, H2BC9, ASAP2, PANX1, PIK3CG, CCM2L, SDCCAG8, CLEC4D, RUSC2, ZC3H12C, CYTIP, ENOX1, C5orf15, ANKK1, INSIG2, VAPA, CSF2RB, ARHGEF7, NUB1, JARID2, PTTG1, PLA2G7, ATP2B1, IL15RA, DPP9, SH2B2, ABTB2, IL10RA, MYPN, ELMO1, IKBKE, MRPL15, SLC22A16, RNF2, MR1, TTLL7, NAMPT, ZNF792, TSEN15, USP6NL, APOL6, MN1, PLEKHF2, UBE2E2, SOX5, FSD1L, ZNF703, TVP23A, PIK3AP1, NFKB1, NIN, LIPC, MAD2L1, PPIAL4A, CD82, ATAD2B, NF1, KLF11, ROS1, DDR1, THY1, EFHD2, BBS12, KLF14, CYP3A5, ATXN10, TNFSF13B, GNAZ, GNPTAB, SPATA21, ST3GAL1, GOLGA6C, APOA1, IL1R1, ZCCHC7, RAB11FIP4, NPIPB11, KLF13, PLEKHG7, XPO1, IL15, MTMR10, TOMM20, AGFG2, GATA5, WNK2, UPB1, TRIM23, ORM1, MAP3K7CL, ALG2, LRRK1, NDP, CFB, SLIT2, SLC7A11, OLIG3, INPP5F, CSF3, XKR8, FRY, ARID5A, HNMT, CTPS1, CIB3, CD48, ABTB3, ETS1, ATXN1, RPS6KA3, BANK1, CLDN20, DAPK1, SGPP2, NCS1, MUC5AC, NLRC5, SIGLEC14, SLC44A3, ATL2, LGSN, ELOVL6, ZNF366, CLPTM1, TIPARP, GPBP1, HNRNPM, LARP4B, ANKRD28, SRSF5, PLEKHG3, TUBD1, USP12, GATD3, IL19, SF3A1, BCR, RFFL, DNAJC15, USP34, STX11, UBTD2, SAT1, PRDM1, LAMB3, TCIM, CELA1, JAK1, CEMIP, PCTP, PLAAT1, CCN6, STK17B, ARID5B, LCTL, POU2F1, MAP3K4, SMCO4, GRINA, STAMBPL1, CD44, EFNA5, TRAF3IP3, TFDP1, CHST7, ACTB, RIPK2, KCNIP2, SULT1A1, GK, TAF8, RASGRP1, LYN, RGS1, SNAPC1, EBF1, SPG11, CCL18, EHHADH, PGPEP1L, SIM1, GOLPH3, GPR156, PDGFC, STEAP4, IL33R, COL24A1, ELL, KLF6, TLR4, PTGS2, TMOD3, LYSMD4, HACD4, TG, KMT2E, HRH1, PACS1, COPRS, ACTR3, PIM1, HKDC1, SGIP1, SENP1, CCL1, MYO5A, FYCO1, MGST2, SERPINB13, MITF, DCTD, PLA2G4A, RFTN1, F2RL2, RUNX1, PDCD1, ARHGAP22, CIRSR, PPP4R2, BATF3, D2HGDH, PDGFRA, TGFA, TNS1, TPRG1, ZBTB17, AOAH, TNIP2, CERS6, FAM76B, IL1A, CLEC4E, CMPK2, CILP2, SLC24A3, CD300LD, MMP20, ARHGAP17, IRF2, LY86, PAPLN, RNF145, HMGCS1, OR13H1, CSGALNACT1, RSU1, TMPRSS13, GOLGA6A, AGPAT4, PTGER4, ADORA2A, NEU4, PPP3CA, DCPS, MEF2C, MAX, DUSP16
